Paper: PMC6687646
Source: Rummagene, which extracts columns of genes from supplementary tables. Genes are given as human symbols even where the study used another organism, and not in the table's order.

Column: MGG3-7-e848-s005.docx-0-Haplotype
Caption: As shown in Table **S1**  Click here for additional data file
Genes (5): CGA CTSG FBN2 TBX1 TG
